Gene lists read by software from the paper's tables and supplementary files (Rummagene). Names were converted to human gene symbols, whatever the organism studied; row order is not kept.

Genes (31): AMBP APOD APOM C8G CRABP1 CRABP2 FABP1 FABP12 FABP2 FABP3 FABP4 FABP5 FABP6 FABP7 FABP9 LCN1 LCN10 LCN12 LCN15 LCN2 LCN6 LCN8 LCN9 LCNL1 OBP2A OBP2B ORM1 ORM2 PAEP PMP2 PTGDS
Column: srep12010.pdf-1-Official_Symbol

Genes (5): RBP1 RBP2 RBP4 RBP5 RBP7
Column: srep12010.pdf-2-Official

Genes (5): C8G CRABP1 FABP4 LCN1 PAEP
Column: srep12010.pdf-3-Unnamed_0

Genes (7): LCN1 LCN2 LCN8 LCNL1 OBP2A OBP2B PAEP
Column: srep12010.pdf-3-Unnamed_1

Genes (10): CCND3 HDAC1 HDAC2 MORF4L1 PPARG RBBP4 RBBP7 SIRT1 SUMO2 UBC
Column: srep12010.pdf-4-Unnamed_4

Genes (22): AMBP APOD APOM C8G CRABP2 FABP1 FABP12 FABP2 FABP3 FABP4 FABP5 FABP6 FABP9 LCN1 LCN15 LCN2 ORM1 PAEP PMP2 PTGDS RBP1 RBP4
Column: srep12010-s1.doc-0-Table_S1_Currently_available_three-dimensional_structures_of_lipocalins
Caption: Supplementary Information

Genes (6): CDK2 CUL2 ESR1 SHBG STK24 STK3
Column: srep12010-s1.doc-1-Table_S2_Possible_signal_pathways_from_APOD_to_TP63_3
Caption: Supplementary Information

Genes (7): A2M COPS6 EEF1A1 GRB2 SMAD3 UBC UBE2I
Column: srep12010-s1.doc-1-Table_S2_Possible_signal_pathways_from_APOD_to_TP63_5
Caption: Supplementary Information

Paper: PMC4487233
